Paper: PMC9164502
Gene lists read by software from the paper's tables and supplementary files (Rummagene). Names were converted to human gene symbols, whatever the organism studied; row order is not kept.

Column: 12711_2022_Article_734.nxml--Gene_symbol
Caption: other genes were located within a 500-kb region surrounding the most significant SNP (Table **3**)  List of known genes in a 500-kb window surrounding the most significant SNPSLC24A1INTS14HACD3DPP8IGDCC4IGDCC3DENND4ARAB11AMEGF11
Genes (9): DENND4A INTS14 RAB11A IGDCC4 DPP8 SLC24A1 MEGF11 IGDCC3 HACD3
